Paper: PMC11864979 (part 1 of 2)
Gene lists read by software from the paper's tables and supplementary files (Rummagene). Names were converted to human gene symbols, whatever the organism studied; row order is not kept.

Column: 43018_2024_899_MOESM2_ESM.xlsx-Supplementary_Table_4-Unnamed_9
Genes (309): ABL1, ABRAXAS1, ACVR1, ADRB2, AKT3, ANKRD26, APC, AR, ARID1A, ARID1B, ARID5B, ATG2B, ATM, ATP1A1, ATR, AURKC, AXL, BARD1, BCL10, BCL11A, BCL11B, BCOR, BCR, BIRC3, BRAF, BRCA2, BRD4, BRIP1, BTNL2, C11orf65, CAMK2G, CANX, CCDC6, CD38, CDC73, CDH2, CDK1, CDK8, CDKN1C, CEBPA, CEP57, CHD1, CHD2, CHD4, COL1A1, COMT, CREBBP, CRTC1, CSF1R, CSMD1, CTNNB1, CUL4B, CUX1, CYP2B6, CYP2C8, CYP2D6, CYP4F2, DCC, DEK, DKC1, DNMT1, EBP, EGFR, EGLN1, ELAC2, EML4, EMSY, EP300, EPAS1, EPCAM, EPHB4, ERBB4, ERG, ETV1, ETV4, ETV6, EWSR1, EZH1, EZH2, FAN1, FANCD2, FANCL, FAS, FAT1, FBXW7, FGFR1, FGFR2, FH, FLT1, FLT3, FLT4, FOXE1, FRK, FUBP1, FUS, GATA6, GLDN, GNA13, GNAQ, GNAS, GPC3, GRIN2A, HIF1A, HLA-A, HLA-B, HLA-C, HLA-DPA1, HLA-DQB1, HLA-DRB1, HMGCR, HOXD8, HRAS, HSP90AA1, HSPA4, IDH1, IFNGR2, IGF1R, IGF2R, IL6ST, INPP4B, IRS2, JAK2, KDM5A, KDM6A, KDR, KMT2A, KMT2B, KMT2C, KMT2D, KRT222, LATS2, LRP1B, LRRK2, LZTR1, MAGI1, MAP2K3, MAP2K5, MAP2K6, MAP3K1, MAP3K14, MAP3K4, MAP3K6, MAPK1, MAX, MDM2, MECOM, MET, MGA, MLH1, MLH3, MLLT10, MLLT3, MN1, MRE11, MSH2, MSH4, MSH6, MSR1, MTHFR, MTOR, MTRR, MXI1, MYB, NCOA1, NCOA3, NF1, NFYB, NLRC5, NOTCH2, NOTCH4, NPM1, NRG2, NSD1, NSD2, NTRK1, NTRK3, NUP98, P3R3URF-PIK3R3, PALLD, PARP4, PAX3, PBRM1, PDGFB, PDGFD, PDIA3, PDK1, PHF6, PIK3C2A, PIK3C2B, PIK3C2G, PIK3CA, PIK3CB, PIK3R1, PIK3R3, PKHD1, PLCG2, PMS1, PMS2, POLE, POLQ, PRDM1, PREX2, PRKD1, PRKDC, PRKN, PROM2, PRSS1, PRX, PSIP1, PSMB5, PTEN, PTK2, PTPN12, PTPRC, PTPRD, PTPRT, RAC2, RAD21, RAD50, RAD51, RAD51B, RAD54B, RAF1, RALGDS, RARA, RASA1, RASAL1, RB1, RBM10, RECQL4, REL, RFC2, RFXAP, RICTOR, RINT1, RNF2, ROS1, RYR1, SACS, SDHA, SDHC, SEC23B, SEMA4A, SETBP1, SETD2, SF3B1, SGK1, SHH, SIN3A, SLC19A1, SLCO1B1, SLIT2, SMAD4, SMARCE1, SMC3, SMO, SOX11, SPEN, SPOP, SPRED1, SPTA1, SRD5A2, SRGAP1, SRP72, SSTR1, SSTR3, SSX1, STAG2, SUZ12, TAF15, TAP2, TBK1, TCF3, TCF4, TCL1A, TEK, TFE3, TGFB1, TGFBR2, TMPRSS2, TNFAIP3, TNFRSF11A, TOP2A, TP53, TP53BP1, TPMT, TRAF5, TRAF6, TRRAP, TSC1, UBR5, UGT1A10, UGT1A3, UGT1A4, UGT1A5, UGT1A6, UGT1A7, UGT1A8, UGT1A9, UGT2B7, UNG, USP34, WRN, XPC, XPO1, YAP1, ZFHX3, ZNF217, ZNRF3

Column: 43018_2024_899_MOESM2_ESM.xlsx-Supplementary_Table_5-Unnamed_9
Genes (551): ABCB1, ABCG2, ABL1, ABL2, ABRAXAS1, ACVR1, ADGRA2, ADRB1, AIP, AIRE, AKT1, AKT2, ALK, ANKRD26, APC, APLNR, AR, ARID1A, ARID1B, ASXL1, ATG2B, ATM, ATR, AURKA, AURKB, AURKC, AXIN1, AXIN2, AXL, BARD1, BCHE, BCL10, BCL11A, BCL2, BCL6, BCL9, BCOR, BCORL1, BCR, BIRC2, BIRC3, BIRC5, BIVM-ERCC5, BLM, BRAF, BRCA1, BRCA2, BRD3, BRD4, BRIP1, BTK, BTNL2, BUB1B, CAMK2G, CARD11, CASP8, CBL, CBLB, CCDC6, CCND1, CCND2, CCNE1, CD52, CD79A, CD79B, CD82, CDC73, CDH1, CDH11, CDH2, CDK1, CDK8, CDKN1A, CDKN1B, CDKN2A, CEP57, CHD1, CHD2, CHD4, CHEK1, CIC, CIITA, CNOT3, COL1A1, COMMD1, COMT, COQ2, CREB1, CRTC1, CRTC2, CSF1R, CSF2, CSF3R, CSMD1, CTSB, CTSS, CUX1, CYLD, CYP1A2, CYP2A7, CYP2B6, CYP2C19, CYP2C8, CYP2C9, CYP2D6, CYP3A4, CYP4F2, DCC, DDB2, DDR1, DDR2, DDX11, DDX41, DEK, DICER1, DIS3, DIS3L2, DKC1, DNMT1, DNMT3A, DOT1L, DPYD, EGFR, EGLN1, EGR2, ELAC2, ELF3, EML4, EMSY, EP300, EPAS1, EPCAM, EPHA2, EPHA3, EPHA4, EPHB4, ERBB2, ERBB3, ERBB4, ERCC1, ERCC2, ERCC3, ERCC4, ERCC5, ERG, ESR1, ETNK1, ETS1, ETV1, ETV4, ETV6, EWSR1, EXO1, EXT1, EXT2, EZH2, FAN1, FANCA, FANCB, FANCD2, FANCD2OS, FANCE, FANCF, FANCG, FANCI, FANCL, FANCM, FAT1, FBXW7, FES, FGF4, FGF6, FGFBP1, FGFR1, FGFR2, FGFR3, FGFR4, FKBP1A, FLI1, FLT1, FLT3, FLT4, FOXA1, FOXA2, FOXE1, FOXO3, FOXP1, FOXQ1, FRK, FUBP1, FUS, GABRA6, GATA2, GATA3, GATA4, GLDN, GLI1, GLI2, GNA11, GNA13, GNAS, GNB3, GRIN2A, GRM3, GSK3A, GSTP1, H3C2, HGF, HLA-A, HLA-B, HLA-C, HLA-DPA1, HLA-DPB1, HLA-DQA1, HLA-DQB1, HLA-DRA, HLA-DRB1, HMGCR, HNF1A, HNF1B, HOXB13, HOXD8, HRAS, HSD3B1, HSP90AA1, HSP90AB1, HSPA4, HTR2A, ID3, IFI30, IFNGR2, IFNL3, IGF1R, IGF2R, IKBKB, IKBKE, IL1RN, IL2, IL7R, INPP4B, INPPL1, IRF1, IRS2, ITPA, JAK1, JAK2, JAK3, KAT6A, KDM5A, KDM5C, KDR, KEAP1, KIAA1549, KIT, KLC1, KLF2, KLHL6, KMT2B, KMT2C, KMT2D, KRAS, LATS2, LGMN, LIG4, LIMK2, LMO1, LRP1B, LRRK2, LSM3, LTK, LZTR1, MAGI1, MAGI2, MAML1, MAP2K1, MAP2K2, MAP2K3, MAP2K4, MAP2K5, MAP2K6, MAP2K7, MAP3K1, MAP3K14, MAP3K4, MAP3K6, MAPK11, MAPK12, MAPK14, MBD1, MC1R, MDC1, MDM4, MECOM, MEN1, MET, MGA, MGMT, MLH1, MLH3, MLLT10, MN1, MPL, MRE11, MSH2, MSH3, MSH4, MSH5, MSH6, MSR1, MST1R, MTHFR, MTOR, MTRR, MUC1, MUTYH, MXI1, MYB, MYCL, MYH11, MYH9, NAT2, NBN, NCOA1, NCOA3, NCOR1, NDE1, NF1, NFKB1, NFKB2, NFKBIA, NFKBIE, NFYC, NIN, NLRC5, NOP10, NOTCH1, NOTCH2, NOTCH3, NOTCH4, NQO1, NR1I3, NRG2, NSD1, NT5C2, NT5E, NTRK1, NTRK3, NUMA1, NUP98, OPRM1, P3R3URF-PIK3R3, PAK1, PALLD, PARP1, PARP2, PARP4, PAX3, PAX5, PAX7, PBK, PBRM1, PBX1, PDCD1, PDCD1LG2, PDF, PDGFA, PDGFB, PDGFD, PDGFRA, PDGFRB, PDIA3, PGR, PHOX2B, PIAS4, PIK3C2A, PIK3C2B, PIK3C2G, PIK3CA, PIK3CD, PIK3CG, PIK3R1, PIK3R2, PIK3R3, PKHD1, PLCG2, PML, PMS2, POLD1, POLE, POLH, POLQ, POT1, PRDM1, PRDM16, PREX2, PRF1, PRKAR1A, PRKCA, PRKD1, PRKDC, PRKN, PROM2, PRSS1, PRX, PSIP1, PSMB8, PSMB9, PSMC3IP, PSME2, PSPH, PTCH1, PTCH2, PTK2, PTK7, PTPN12, PTPRD, PTPRT, RAC1, RAC2, RAD51C, RAD54B, RAD54L, RAF1, RALGDS, RARA, RARG, RASAL1, RB1, RECQL4, RET, RFX5, RHBDF2, RHEB, RICTOR, RIPK1, RIT1, RNASEL, RNF43, ROS1, RPL22, RPS6KB1, RPTOR, RSF1, RUNX1, RYR1, SACS, SAV1, SDHA, SDHB, SDHC, SDHD, SEC23B, SEMA4A, SETBP1, SETD2, SETDB1, SF3B1, SGK1, SH2B1, SH2B3, SHH, SIK2, SIN3A, SIRT1, SLC19A1, SLC26A3, SLCO1B1, SLIT2, SMAD3, SMAD4, SMC1A, SMC3, SMO, SOCS1, SOX9, SPEN, SPRED1, SPTA1, SRC, SRD5A2, SRGAP1, SRP72, SRSF2, SSTR3, SSTR5, STAG1, STAG2, SUFU, SUZ12, SYK, TAF15, TAP1, TAP2, TAPBP, TBK1, TBL1XR1, TCF3, TCF4, TCF7L2, TEK, TENT5C, TERT, TET1, TFE3, TGFB1, TMPRSS2, TNFAIP3, TNFRSF11A, TNFRSF13B, TNFRSF14, TNFRSF1A, TNFRSF1B, TNFRSF8, TNFSF11, TNK2, TOP2A, TP53, TP53BP1, TP63, TPMT, TPX2, TRAF2, TRAF7, TRRAP, TSC2, TSHR, TTK, UBE2T, UBR5, UGT2B15, UGT2B7, UIMC1, USP34, USP9X, VEGFA, VKORC1, WRN, XIAP, XPA, XPC, XPO1, XRCC1, XRCC2, XRCC3, XRCC5, XRCC6, YES1, ZFHX3, ZNF217, ZNRF3, ZRSR2

Column: 43018_2024_899_MOESM2_ESM.xlsx-Supplementary_Table_6-Unnamed_9
Genes (321): AAK1, ABL1, ACVR1, ADRB1, ADRB2, AKT3, ANKRD26, APC, AR, ARID1A, ARID1B, ARID5B, ARMC8, ASXL2, ATM, ATP1A1, ATR, ATRX, AURKC, AXL, BARD1, BCL11A, BCL11B, BCOR, BCR, BIRC3, BLM, BMPR1A, BRAF, BRCA1, BRCA2, BRD4, BRD7, BRIP1, C11orf65, CAMK2G, CBLB, CCDC6, CCND1, CCND2, CDH2, CDK1, CDK8, CEP57, CFTR, CHD1, CHD2, CHD4, COL18A1, COL1A1, CREBBP, CRLF2, CRTC1, CSMD1, CUX1, CYP2B6, CYP2C19, CYP2D6, CYP4F2, DCC, DDX3X, DEK, DNMT1, EBP, EGFR, EGLN1, EGLN2, EML4, EMSY, EP300, EPAS1, EPCAM, EPHA3, EPHB4, ERBB4, ERCC2, ERG, ETV1, ETV4, ETV6, EWSR1, EXO1, EZH1, EZH2, FAN1, FANCD2, FANCL, FANCM, FAT1, FBXO11, FBXW7, FGFR1, FGFR2, FH, FLT1, FLT3, FLT4, FOXL2, FRK, FUBP1, FUS, GATA6, GLI3, GNA13, GNAQ, GNAS, GPC3, GRIN2A, HDAC2, HDAC6, HGF, HLA-A, HLA-B, HLA-C, HLA-DQB1, HLA-DRB1, HNF1A, HSP90AA1, HSP90AB1, IDH1, IDO1, IFNGR2, IGF1R, IGF2R, INPP4B, INSR, IRS1, IRS2, JAK2, KDM5A, KDM5C, KDM6A, KDR, KIF1B, KLF4, KMT2A, KMT2B, KMT2C, KMT2D, KRT222, LATS2, LRP1B, LRRK2, LTK, LZTR1, MAF, MAGI1, MAP2K3, MAP2K6, MAP2K7, MAP3K1, MAP3K13, MAP3K14, MAP3K4, MAPK1, MAX, MDC1, MDM2, MED12, MEN1, MERTK, MET, MGA, MLH1, MLH3, MLLT10, MLLT3, MN1, MRE11, MSH2, MSH3, MSH4, MSH6, MSR1, MTRR, MX1, MXI1, MYB, NCOA1, NCOA3, NF1, NLRC5, NOTCH2, NOTCH4, NPM1, NQO1, NRG1, NRG2, NSD1, NSD2, NSD3, NTRK1, NTRK3, NUP98, P3R3URF-PIK3R3, PALLD, PARP2, PARP4, PAX3, PBRM1, PDGFB, PDIA3, PDK1, PHF6, PIK3C2B, PIK3C2G, PIK3CB, PIK3R1, PIK3R3, PKHD1, PLCG2, PMS1, PMS2, POLD1, POLE, POLH, POLQ, PRDM1, PRKCI, PRKD1, PRKDC, PRKN, PRSS1, PSMB5, PTEN, PTK2, PTPN12, PTPRC, PTPRD, PTPRT, RAB4B, RAD21, RAD50, RAD51, RAD51B, RAD54B, RAF1, RARA, RASA1, RB1, RBM10, RECQL4, RFC2, RFXAP, RHOA, RICTOR, ROS1, RYR1, SBNO2, SDHA, SDHB, SDHC, SEC23B, SETBP1, SETD2, SF3B1, SGK1, SLC19A1, SLCO1B1, SLIT2, SMAD4, SMARCD1, SMARCE1, SMC3, SMO, SPEN, SPOP, SPTA1, SRD5A2, SRGAP1, SSX1, STAG2, SUZ12, TAF15, TAP2, TBK1, TCF3, TCF4, TCF7L2, TCL1A, TEK, TERF2IP, TFE3, TGFBR2, TMPRSS2, TNFAIP3, TNFRSF11A, TOP2A, TP53, TP53BP1, TPMT, TRAF5, TRAF6, TRAF7, TRRAP, TSC1, TSC2, TTK, UBR5, UGT1A10, UGT1A3, UGT1A4, UGT1A5, UGT1A6, UGT1A7, UGT1A8, UGT1A9, UGT2B7, UNG, USP34, VHL, VKORC1, WRN, XPC, XPO1, XRCC5, XRCC6, YAP1, ZAR1L, ZFHX3, ZNF217

Column: 43018_2024_899_MOESM2_ESM.xlsx-Supplementary_Table_7-Unnamed_9
Genes (572): AAK1, ABCB1, ABCG2, ABL1, ABRAXAS1, ACD, ACVR1, ADGRA2, ADRB1, ADRB2, AIP, AIRE, AKT1, AKT2, ALK, ALOX12B, APC, APLNR, APOBEC3A, APOBEC3B, AR, ARAF, ARID1B, ARID5B, ASXL1, ASXL2, ATM, ATR, ATRX, AURKA, AURKB, AURKC, AXIN2, AXL, BAP1, BARD1, BAX, BCL10, BCL11A, BCL11B, BCL2, BCL6, BCL9, BCL9L, BCOR, BCORL1, BCR, BIRC2, BIRC3, BIRC5, BIVM, BIVM-ERCC5, BMPR1A, BRAF, BRCA1, BRCA2, BRD3, BRD4, BRIP1, BRK1, BUB1B, C11orf65, CAMK2G, CARD11, CASP8, CBL, CBLB, CCDC6, CCND1, CCND2, CD79B, CD82, CDC73, CDH1, CDH11, CDH2, CDH5, CDK1, CDK8, CDKN1A, CDKN1C, CDKN2A, CEP57, CFTR, CHD1, CHD2, CHD4, CHEK1, CHLSN, CIC, CIITA, CNKSR1, COL18A1, COL1A1, COMT, COQ2, CRLF2, CRLF3, CRTC1, CSF1R, CSF3R, CSMD1, CTCF, CTLA4, CTNNA1, CUL1, CUX1, CYLD, CYP2A7, CYP2B6, CYP2C19, CYP2C8, CYP2C9, CYP2D6, CYP3A4, CYP4F2, DAXX, DCC, DDB2, DDR1, DDR2, DDX11, DDX3X, DDX41, DICER1, DNMT1, DNMT3A, DOT1L, DPYD, EBP, EED, EFL1, EGFR, EGLN2, ELAC2, ELF3, EME1, EML4, EMSY, EP300, EPAS1, EPCAM, EPHA2, EPHA3, EPHA4, EPHB4, ERBB2, ERBB3, ERBB4, ERCC1, ERCC2, ERCC3, ERCC4, ERCC5, ERG, ERRFI1, ESR1, ETNK1, ETV1, ETV4, ETV6, EWSR1, EXO1, EXT1, EXT2, EZH2, FAN1, FANCA, FANCB, FANCD2, FANCE, FANCI, FANCL, FAT1, FES, FGF10, FGF4, FGF6, FGF9, FGFBP1, FGFR1, FGFR2, FGFR3, FGFR4, FLCN, FLT1, FLT3, FLT4, FOXA1, FOXA2, FOXE1, FOXL2, FOXO3, FOXP1, FOXQ1, FRK, FRS2, FUS, GATA2, GATA3, GATA4, GGT1, GLI1, GLI2, GLI3, GNA11, GNA13, GNAQ, GNAS, GNB3, GPER1, GSK3A, GSTP1, H3C2, HABP2, HCK, HDAC2, HDAC6, HGF, HIF1A, HLA-A, HLA-B, HLA-C, HLA-DPB1, HLA-DQA1, HLA-DQB1, HLA-DRA, HLA-DRB1, HMGA2, HNF1A, HNF1B, HSD3B1, HSP90AA1, HSP90AB1, HTR2A, ID3, IDO1, IFNGR1, IFNGR2, IGF1R, IGF2R, IKBKB, IKBKE, IKZF1, IL1RN, INPP4B, INSR, IRF1, IRF2, IRS2, ITPA, JAK2, JAK3, KAT6A, KDM5A, KDM5C, KDM6A, KDR, KEAP1, KIAA1549, KIF1B, KIT, KLF2, KLHL6, KMT2A, KMT2B, KMT2C, KMT2D, KNSTRN, KRAS, KSR1, LATS1, LATS2, LIG4, LIMK2, LRP1B, LRRK2, LZTR1, MAD2L2, MAGI1, MAGI2, MAML1, MAP2K1, MAP2K2, MAP2K3, MAP2K4, MAP2K5, MAP2K6, MAP2K7, MAP3K1, MAP3K14, MAP3K4, MAP3K6, MAP3K8, MAPK11, MAPK12, MAPK14, MBD1, MC1R, MDC1, MDM4, MED12, MEN1, MERTK, MET, MGA, MLH1, MLH3, MN1, MRAS, MRE11, MRPS22, MSH2, MSH3, MSH4, MSH5, MSH6, MSR1, MST1R, MTAP, MTHFR, MTOR, MTRR, MUC1, MUTYH, MYB, MYC, MYCL, MYH11, MYH9, NAT2, NBN, NCOA1, NCOA3, NCOR1, NF1, NFKB1, NFKB2, NFKBIA, NFKBIE, NIN, NLRC5, NOTCH1, NOTCH2, NOTCH3, NOTCH4, NQO1, NR1I3, NRG1, NRG2, NSD1, NSD2, NT5E, NTRK1, NTRK2, NTRK3, NUMA1, NUP98, NUTM1, OPRM1, P3R3URF-PIK3R3, PAK4, PAK5, PALB2, PALLD, PARP1, PARP2, PARP4, PAX3, PAX5, PAX7, PBK, PBX1, PCCB, PDCD1, PDCD1LG2, PDGFA, PDGFB, PDGFD, PDGFRA, PDGFRB, PDIA3, PDPK1, PIK3C2A, PIK3C2B, PIK3C2G, PIK3CA, PIK3CB, PIK3CD, PIK3CG, PIK3R1, PIK3R2, PIK3R3, PKHD1, PLCG1, PLCG2, PML, PMS2, POLD1, POLE, POLQ, POT1, PPM1D, PPP2R1A, PRDM1, PREX2, PRKAR1A, PRKCA, PRKCI, PRKD1, PRKDC, PRKN, PRMT5, PRSS1, PSMB1, PSMB2, PSMB9, PSMC3IP, PSME2, PSPH, PTCH1, PTCH2, PTEN, PTGS2, PTK2, PTPN11, PTPN12, PTPRC, PTPRD, PTPRS, PTPRT, RAC1, RAD21, RAD50, RAD51B, RAD54B, RAF1, RALGDS, RARA, RASAL1, RB1, RECQL4, RET, RFWD3, RFX5, RHBDF2, RHEB, RHOA, RICTOR, RINT1, RIPK1, RIT1, RMI2, RNASEL, RNF43, ROS1, RPS20, RPS6KB1, RPTOR, RSF1, RUNX1, RYR1, SAV1, SBDS, SBNO2, SDHA, SDHB, SDHC, SDHD, SEC23B, SETBP1, SETD2, SF3B1, SH2B1, SH2B3, SHH, SIK2, SIN3A, SLC19A1, SLC26A3, SLCO1B1, SLIT2, SLX4, SMAD3, SMARCA4, SMARCB1, SMARCE1, SMC1A, SMC3, SMO, SOCS1, SOX9, SPEN, SPRED1, SPTA1, SRC, SRD5A2, SRGAP1, SRSF2, SSTR1, SSX1, STAG1, STAG2, STK11, SUFU, SUZ12, SYK, TAF1, TAF15, TAP2, TAPBP, TBK1, TBL1XR1, TBX3, TCF3, TCF4, TCF7L2, TEK, TENT5C, TERF2IP, TERT, TET1, TET2, TFE3, TGFB1, TGFBR2, TMEM127, TMPRSS2, TNFAIP3, TNFRSF11A, TNFRSF13B, TNFRSF14, TNFRSF8, TNFSF11, TNK2, TOP2A, TP53, TP53BP1, TP63, TPMT, TPX2, TRAF2, TRAF5, TRAF7, TRRAP, TSC1, TSC2, TSHR, TTK, TYMS, UBE2T, UBR5, UGT2B15, UGT2B7, UIMC1, USP34, USP9X, VHL, WRN, WT1, XPA, XPC, XPO1, XRCC1, XRCC2, XRCC3, XRCC5, YES1, ZFHX3, ZNF703, ZNRF3, ZRSR2

Column: 43018_2024_899_MOESM2_ESM.xlsx-Supplementary_Table_8-Unnamed_9
Genes (303): ABL1, ACVR1, ADRB1, ADRB2, AKT3, ANKRD26, APC, AR, ARID1A, ARID1B, ARID5B, ASXL2, ATG2B, ATM, ATP1A1, ATR, ATRX, AURKC, AXL, BARD1, BCL11A, BCL11B, BCOR, BCR, BIRC3, BRAF, BRCA2, BRD4, BRIP1, BTNL2, C11orf65, CAMK2G, CANX, CARD11, CBLB, CCDC6, CCNE1, CD38, CDH2, CDK6, CDK8, CEP57, CHD1, CHD2, CHD4, CHEK1, COL1A1, CREBBP, CRTC1, CSMD1, CTNNB1, CUL4B, CUX1, CYP2B6, CYP2C19, CYP2C8, CYP2D6, CYP4F2, DCC, DEK, DICER1, DKC1, DNMT1, EBP, EGFR, EGLN1, ELAC2, EML4, EMSY, EP300, EPAS1, EPCAM, EPHB4, ERBB4, ERG, ESR1, ETV1, ETV4, ETV6, EWSR1, EZH1, EZH2, FAN1, FANCB, FANCD2, FANCL, FAS, FAT1, FBXW7, FGFR1, FGFR2, FH, FLT1, FLT3, FLT4, FOXE1, FOXP1, FRK, FUBP1, FUS, GATA6, GLDN, GNA13, GNAQ, GNAS, GPC3, GRIN2A, HGF, HIF1A, HLA-A, HLA-B, HLA-C, HLA-DPA1, HLA-DPB1, HLA-DQA1, HLA-DQB1, HLA-DRB1, HMGCR, HOXD8, HSP90AB1, HSPA4, IDH1, IFI30, IFNGR2, IGF2R, IKZF1, IL6ST, INPP4B, JAK2, KDM5A, KDM6A, KDR, KMT2A, KMT2B, KMT2C, KRT222, LATS2, LRP1B, LRRK2, LTK, MAGI1, MAP2K3, MAP2K5, MAP3K1, MAP3K14, MAP3K4, MAPK1, MAPK12, MAX, MC1R, MDM2, MDM4, MED12, MET, MGA, MLH1, MLH3, MLLT10, MLLT3, MN1, MRE11, MSH2, MSH4, MSH6, MSR1, MTRR, MXI1, MYB, NCOA1, NCOA3, NF1, NFYB, NLRC5, NOTCH2, NOTCH3, NPM1, NRG2, NSD1, NSD2, NTRK1, NTRK3, NUP98, P3R3URF-PIK3R3, PALLD, PARP4, PAX3, PBRM1, PDGFB, PDIA3, PDK1, PIK3C2G, PIK3CB, PIK3R1, PIK3R3, PKHD1, PLCG2, PMS1, PMS2, POLE, POLQ, POT1, PRDM1, PRKAR1A, PRKCA, PRKD1, PRKDC, PRKN, PROM2, PRSS1, PRX, PSIP1, PSMB5, PTCH1, PTEN, PTK2, PTPN12, PTPRC, PTPRD, PTPRT, RAC2, RAD21, RAD50, RAD51, RAD51B, RAD54B, RAF1, RARA, RASA1, RB1, RBM10, RECQL4, RFC2, RFXAP, RICTOR, RINT1, RNASEL, ROS1, RPL22, RYR1, SDHA, SDHC, SEC23B, SETD2, SF3B1, SGK1, SIN3A, SLC19A1, SLCO1B1, SMAD4, SMARCE1, SMC3, SMO, SOX11, SPEN, SPOP, SPTA1, SRD5A2, SRGAP1, SRP72, SSTR3, SSX1, STAG2, STAT3, SUZ12, TAF15, TAP2, TBK1, TCF3, TCF4, TCL1A, TEK, TFE3, TGFBR2, TMPRSS2, TNFAIP3, TNFRSF11A, TOP2A, TP53BP1, TPMT, TRAF5, TRAF6, TRRAP, TSC1, UBR5, UGT1A10, UGT1A3, UGT1A4, UGT1A5, UGT1A6, UGT1A7, UGT1A8, UGT1A9, UGT2B7, UNG, USP34, WRN, XPC, XPO1, XRCC5, XRCC6, YAP1, ZFHX3, ZNF217

Column: 43018_2024_899_MOESM2_ESM.xlsx-Supplementary_Table_9-Unnamed_9
Genes (519): ABCB1, ABCG2, ABL1, ABRAXAS1, ACD, ACVR1, ADGRA2, ADRB1, ADRB2, AIP, AIRE, AKT1, AKT2, ALK, ANKRD26, APC, APLNR, AR, ARID1B, ASXL1, ASXL2, ATG2B, ATM, ATR, ATRX, AURKA, AURKB, AURKC, AXIN1, AXIN2, AXL, BARD1, BCL10, BCL11A, BCL6, BCL9, BCOR, BCORL1, BCR, BIRC2, BIRC3, BIRC5, BIVM-ERCC5, BLM, BMPR1A, BORCS8-MEF2B, BRAF, BRCA1, BRCA2, BRD3, BRD4, BRIP1, BTK, BTNL2, BUB1B, CAMK2G, CARD11, CASP8, CBL, CBLB, CCN6, CCND1, CCND2, CCND3, CCNE1, CD52, CD79A, CD79B, CD82, CDC73, CDH1, CDH11, CDH2, CDK1, CDK8, CDKN1B, CDKN1C, CDKN2A, CEBPA, CHD2, CHD4, CHEK1, CHEK2, CHLSN, CIC, CIITA, CNOT3, COL1A1, COMT, COQ2, CRTC1, CRTC2, CSF3R, CSMD1, CTLA4, CTSB, CTSS, CUX1, CYLD, CYP2A7, CYP2B6, CYP2C19, CYP2C8, CYP2C9, CYP2D6, CYP3A4, CYP3A5, CYP4F2, DAXX, DCC, DDB2, DDR2, DDX11, DDX41, DEK, DICER1, DIS3, DKC1, DNMT1, DNMT3A, DOT1L, DPYD, EBP, EGFR, EGLN1, EGR2, ELAC2, ELANE, EML4, EMSY, EP300, EPAS1, EPHA2, EPHA4, EPHB4, ERBB2, ERBB3, ERBB4, ERCC1, ERCC4, ERCC5, ERG, ESR1, ETV1, ETV4, ETV6, EWSR1, EXO1, EXT2, EZH2, FAN1, FANCA, FANCD2, FANCE, FANCG, FANCI, FANCL, FAS, FAT1, FES, FGF3, FGF6, FGFBP1, FGFR1, FGFR2, FGFR3, FGFR4, FKBP1A, FLCN, FLT1, FLT3, FLT4, FOXA2, FOXE1, FOXO3, FOXP1, FOXQ1, FRK, FUS, GABRA6, GALNT12, GATA2, GATA3, GLDN, GLI1, GLI2, GNA11, GNA13, GNAS, GNB3, GPER1, GRIN2A, GSK3A, GSTP1, H3C2, HCK, HGF, HLA-A, HLA-B, HLA-C, HLA-DPA1, HLA-DPB1, HLA-DQA1, HLA-DQB1, HLA-DRA, HLA-DRB1, HMGCR, HNF1A, HNF1B, HOXD8, HRAS, HSD3B1, HSP90AA1, HSP90AB1, HSPA4, HTR2A, ID3, IFNGR1, IFNL3, IGF1R, IGF2R, IKBKB, IKBKE, IKZF1, IL1RN, IL2, IL21R, INPP4B, INPPL1, IRS2, ITK, JAK1, JAK2, JAK3, KDM5A, KDM5C, KDR, KEAP1, KIAA1549, KLF2, KLHL6, KMT2B, KMT2C, KMT2D, KRAS, LATS2, LGMN, LIG4, LIMK2, LMO1, LRP1B, LRRK2, MAGI1, MAGI2, MAML1, MAP2K1, MAP2K2, MAP2K3, MAP2K4, MAP2K5, MAP2K6, MAP2K7, MAP3K1, MAP3K14, MAP3K4, MAP3K6, MAPK11, MAPK12, MAPK14, MDC1, MDM4, MECOM, MEF2B, MEN1, MET, MGA, MGMT, MLH1, MLH3, MLLT10, MRE11, MSH3, MSH4, MSH5, MSH6, MSR1, MST1R, MTHFR, MTOR, MTRR, MUC1, MUTYH, MYB, MYC, MYCL, MYH11, MYH9, NAT2, NCOA1, NCOA3, NCOR1, NF1, NFKB1, NFKB2, NFKBIE, NFYC, NIN, NLRC5, NOTCH1, NOTCH2, NOTCH3, NOTCH4, NQO1, NR1I3, NRAS, NSD1, NT5C2, NTRK1, NTRK3, NUMA1, NUP98, OPRM1, P3R3URF-PIK3R3, PAK1, PALLD, PARP1, PARP2, PARP4, PAX3, PAX5, PBRM1, PBX1, PDCD1LG2, PDGFA, PDGFB, PDGFC, PDGFD, PDGFRA, PDGFRB, PDIA3, PDK1, PGR, PIAS4, PIK3C2A, PIK3C2B, PIK3C2G, PIK3CA, PIK3CB, PIK3CD, PIK3CG, PIK3R1, PIK3R2, PIK3R3, PKHD1, PLCG1, PLCG2, PML, PMS2, POLD1, POLE, POLQ, POT1, PRDM1, PRDM16, PREX2, PRF1, PRKAR1A, PRKCA, PRKD1, PRKDC, PRKN, PROM2, PRSS1, PRX, PSIP1, PSMB1, PSMB9, PSME2, PSPH, PTCH1, PTEN, PTGS2, PTK2, PTK7, PTPN12, PTPRD, PTPRT, RAC1, RAC2, RAD21, RAD51B, RAD51D, RAF1, RALGDS, RARA, RARG, RASAL1, RB1, RECQL4, REL, RET, RFX5, RHBDF2, RHEB, RICTOR, RIPK1, RIT1, RNASEL, RNF43, ROS1, RPL22, RPTOR, RSF1, RUNX1, RYR1, SACS, SBDS, SDHA, SDHAF2, SDHB, SDHC, SDHD, SEC23B, SEMA4A, SETBP1, SETD2, SGK1, SH2B1, SH2B3, SHH, SIN3A, SLC19A1, SLC26A3, SLCO1B1, SLIT2, SLX4, SMAD3, SMC1A, SMC3, SMO, SOCS1, SOX2, SOX9, SPEN, SPRED1, SPTA1, SRC, SRD5A2, SRGAP1, SRSF2, SSTR1, SSTR5, STAG1, STAT5A, STK11, SUFU, SUZ12, SYK, TAF15, TAP2, TAPBP, TBL1XR1, TCF3, TCF4, TEK, TENT5C, TERT, TET1, TET2, TFE3, TGFB1, TGFBR2, TMEM127, TMPRSS2, TNFAIP3, TNFRSF11A, TNFRSF13B, TNFRSF14, TNFRSF1A, TNFRSF1B, TNFRSF8, TNFSF11, TNK2, TOP2A, TP53, TP63, TPMT, TRAF2, TRAF7, TRRAP, TSHR, UBE2T, UBR5, UGT1A10, UGT1A3, UGT1A4, UGT1A5, UGT1A6, UGT1A7, UGT1A8, UGT1A9, USP34, USP9X, VEGFA, VEGFB, VKORC1, WAS, WASF3, WRN, WT1, XPA, XPC, XPO1, XRCC1, XRCC3, XRCC5, YES1, ZFHX3, ZNF217
